Paper: PMC11701259
Gene lists read by software from the paper's tables and supplementary files (Rummagene). Names were converted to human gene symbols, whatever the organism studied; row order is not kept.

Column: mmc1.pdf-1-Protein; mmc3.pdf-8-Protein
Genes (6): PILRB, CD33, CD55, ID1, PILRA, EPHA1

Column: mmc1.pdf-3-Unnamed_0; mmc3.pdf-10-Unnamed_0
Genes (7): PILRB, TREM2, CD55, EPHA1, PILRA, RET, CD33
